Paper: PMC6975549 (part 2 of 11)
Gene lists read by software from the paper's tables and supplementary files (Rummagene). Names were converted to human gene symbols, whatever the organism studied; row order is not kept.

Column: pcbi.1007607.s010.xlsx-Esophagus-Unnamed_0
Genes (1907): POU5F1, CTTNBP2, HPN, SPARC, COL23A1, PEA15, GREM1, TBX21, FABP6, AMBP, BSPRY, GCA, LONRF2, TNFAIP8, STRA6, RNF175, LRRN1, ELF3, TNFRSF11B, FAM110B, SHROOM3, CASQ1, CSAG1, MBP, CDH26, PAPSS2, NPTX1, TMEM184A, CCR7, CXCL6, DTX4, CDA, ST6GAL2, PPARG, PREX1, CXCL8, SYT13, TF, GALNT6, ACTG2, MDK, AKR1C3, TMEM47, BMP4, ELK3, GNA15, SNX10, CD96, XDH, SESN3, PPL, COL15A1, MFAP4, IRX2, PDLIM4, CIMIP1, PGAP4, GPRC5A, PABPC4L, CAB39L, VCAN, TGIF1, FILIP1L, CTSF, FLT3, LILRB4, ENDOD1, LGALS8, HOXD10, TDRD9, CD200, APLN, GLIPR1, ADGRB2, TDRD7, TMPRSS3, S100A11, GLMP, CTNNAL1, CPLX2, SLC26A9, PRNP, RPL22L1, PYGL, PLA2G2A, SH3BP5, VAV3, ICA1, GREM2, PITX2, TRIM31, PRSS16, CCL19, CAMKV, CLDN1, MMP13, CLGN, PARM1, FASN, DUSP4, FOLR1, DUSP5, MAP1B, PACRG, PCDH7, CD52, FAM174B, COL12A1, HLA-DQA1, RNF130, GMPR, C1orf115, PDZK1IP1, TGFBR3, SPDYC, TCEAL3, CNN3, EPHB6, SALL1, DERL3, ST6GALNAC1, CALB2, ACKR4, COL4A6, TDRP, CADM3, DNM1, CITED4, HSH2D, OMD, RGS10, MN1, SLC6A1, PHACTR3, ADCY3, SOCS1, CD55, CYP26A1, CTHRC1, DNAAF3, BEX5, KRT15, CYP17A1, SFTPA2, CCL21, RNF128, CCL13, SELL, GLDC, TRPA1, FMN2, BTG3, ID1, HABP2, S100A4, MUC15, PCOLCE2, TXNRD1, KLK5, SMIM24, SPINK4, TSPAN13, BARX1, PTN, CCN2, ZNF789, MTARC1, RASSF6, HOXB2, SALL4, EPHB1, S100A6, JARID2, CDH17, AKR1C1, FCMR, IPCEF1, HSPA2, DPEP1, CDC42BPG, FES, MGP, TIMP3, PTGFRN, MERTK, GLYATL2, GATA3, FERMT2, NRN1, IRX5, MSN, COL1A2, SFRP2, GKAP1, FN1, TAC1, POF1B, LPAR6, SYTL2, CACNA2D3, VAMP8, TMEM270, SLCO4A1, PCSK9, IFI6, IL1A, MLPH, DCN, CXCL1, GSTA2, SERP2, OLFM4, MAGEA4, WIF1, SLC35F1, FAM149A, PDGFD, SPAG6, INPP1, CAPN9, NID2, C16orf89, CHGA, GATM, SACK1E, PLD1, COL3A1, HBB, ABCG1, TMEM158, BCL2A1, LAPTM4B, NDRG4, GUCY1B1, KCNN4, TUSC1, GALNT14, TRIB3, C3, TRIP6, KCNMB4, DDIT4, FGD6, SELENBP1, FBN3, GALNT5, TBX3, KRT4, SERPINE1, PCSK1N, LY6H, SNCAIP, RFLNB, TUBB2B, PPP1R3C, ARHGAP18, LPAR3, LARP6, LRRN2, GPR19, DDIT4L, CDC42EP3, NPW, ATP8B1, MAL, LTF, BEX2, CALML3, GADD45B, UBE2E3, SOX5, CISH, NEURL1, NCCRP1, BMP7, SLC22A3, PIPOX, PSAT1, PTER, PLAAT4, HTATIP2, RPS4Y1, ALDH2, LCK, TTYH1, CSF3, HPD, CDH4, EPS8L1, CALML5, CLDN18, HES4, FOS, ANGPT2, CCL2, NAT1, NME4, CRISPLD1, OSR2, SPTSSB, PXMP4, ANKEF1, NUPR1, ADRA2C, SPON2, SLC17A4, DEF6, CGN, COL7A1, KLHL13, SOWAHD, FCN1, BNC1, RELN, STEAP4, CYBA, STMN4, ACOT4, ELAVL2, FHIT, NUP62CL, P2RY12, PI3, CD99, NOG, TESC, KLRG2, UBE2C, SLC25A18, NDN, NES, SCGB1D2, HES5, LAPTM5, MUCL1, CFD, TMPRSS4, CTSW, TIMP1, CCRL2, ACP3, H4C3, FZD8, SAMD5, REG3A, SLCO4C1, PDGFA, CLU, AKR1B10, KRT86, ENTPD3, ELOVL2, FAM3D, GALNT7, CYP27C1, SAA1, PLN, LGALS1, CCDC160, KCNB1, LCP1, CXCL14, SLC27A5, KCNJ16, FERMT3, CAAP1, SLC7A4, NRXN2, ADCYAP1R1, CSRNP3, ZNF521, PLAC1, ALDOB, IL3RA, SCARA5, FEZ1, SPRR3, KRT19, IGF2BP3, NMB, CX3CR1, MOCOS, MARCO, CEACAM6, GABRG2, NMU, SMPD3, CXCR4, C4BPA, SERPIND1, SP5, C6orf141, S100A7, IGFBP6, TMEM176B, SLC3A1, CYP4B1, MYLK, FAM111B, CDHR1, MGLL, CCL20, CRABP2, SELP, PPP1R3D, KDM5D, PWWP3B, CLDN6, ADGRL2, MTCL1, FAP, CCDC3, ATL1, TMEM92, FAT1, CXXC5, GHR, APOL3, BRF2, SGCE, SLC16A11, SOBP, RBP5, MAL2, PTGIS, EMP3, LCP2, C2CD4B, MT1G, COL2A1, LGALS3, POMC, STK26, TNFSF11, ASIC1, RHOD, ICAM3, GRIA4, RGMA, C12orf75, TTR, CYP1B1, HMCN1, COBLL1, TGFBI, SERPINA1, FBXO2, PITX1, PLA2G4A, HYAL1, HLA-DRB5, CTSB, TENM2, C9orf152, RND2, CST4, RDH10, EMILIN1, SERPINB1, ALB, LILRB2, SPP1, TAGLN3, SLC34A2, EPN3, CD14, CCN1, PDLIM1, ANPEP, MAMDC2, DLL3, GP2, SULF2, NICOL1, ERRFI1, S100A14, C1QL1, C9orf40, NQO2, SFTPA1, CA8, CALY, SPNS3, RAET1L, SAMD13, COLGALT2, ALDH1A2, GFOD1, MMP7, SDC2, SPINT2, SLC7A2, ARL9, EPB41L3, CREB3L3, MICAL1, SERTAD4, GLI3, SST, SFTA2, MAP1A, MRPS26, HOMER1, LPXN, MPDZ, CTNND2, ANKRD1, GGTA1, ST6GAL1, C1R, KL, IL2RA, FPR1, GDF15, FGG, B4GALNT3, ITGB5, NALF1, FAAH2, DOCK10, ZSCAN31, XYLT1, KIF21A, SYBU, GPC3, PPM1N, KIF1A, SUCNR1, WDR72, STMN2, H1-2, ASS1, GNG3, LGALS2, BIN2, SFRP1, PMP2, TFPI, LGR5, STMN3, LHFPL3, ADM, ALDH1A1, TMEM132B, TRIM29, TUBB4A, DOK5, SLC1A2, BCAT1, NEFH, CNTN1, SCN4B, SPARCL1, MSR1, IL24, BRINP2, DLK1, GJB2, ALDH3A1, RTP4, GNG4, TRIP13, FGF19, CCN5, PCDHB14, MAF, ARHGAP32, COLEC12, MAG, ASTN1, RASGEF1A, FGFR3, ARHGEF19, CDKN2A, BCAR3, NKAIN4, MGST3, NECTIN3, SLC16A4, SUSD3, RGS2, ST6GALNAC5, REG1A, LUM, C1RL, EBF1, PRXL2A, HAPLN3, RAPGEF5, TMTC1, MSX1, FAM20C, LAMP5, MYCN, ADCY8, KCNIP3, CPXM2, MUC13, ZNF560, DCLK2, NMNAT2, ALOX5AP, ENPP2, CLDN2, TESMIN, HTRA1, IL20RB, IL20RA, NNAT, P4HA2, CLDN10, MT1H, IGSF21, SYCP2, ECHDC3, UPK1B, QPRT, SLC16A3, LILRA5, EVI2A, CLDN3, FRMD3, TLCD4, ST8SIA6, NPR3, CPAP, GLB1L2, CAV1, RHOBTB3, NCAN, EMX2, PDX1, STAT6, SIX3, BMPR1B, CLEC11A, ZNF600, KRT7, ITM2A, AEBP1, SPRR1A, NR2F2, GSTA1, SCGB2A2, ID2, SACK1F, MYT1, SHISAL1, SEPTIN11, ULBP2, CRYM, OLFM1, MAFB, ACSS1, TMEM121B, FOXC1, ACER2, IVNS1ABP, MMP9, ROBO2, REC8, IL11, RAB39B, EPHA4, HMGA1, PYCARD, OPN3, OLIG1, RAMP1, PRSS8, THBS4, COX7A1, ADAM12, AKR1B15, SERPINB3, SYNGR3, KCNQ3, SLC14A1, COL9A3, UST, THSD7A, PCDH19, MEIS2, MPEG1, IFI44L, PLPP4, NAPSA, PGM5, AOX1, WNT6, KLK7, SELENOM, PIMREG, OLFML3, CMTM7, MAGED1, TMPRSS2, TENM4, RBP7, VSIG4, UBE2E2, DMRTA2, ITGB6, EFEMP1, RGCC, EFR3B, PAK3, DYNLT3, TLX1, MYL9, RGS16, POGLUT3, PLS3, LY6G6C, GYPC, MAP2, ETNPPL, SUSD2, METTL22, CLC, PCLO, CXCL5, PRELP, VSTM2L, CD302, FAM43A, IL17RB, SLAIN1, SOSTDC1, CRYBG3, SYNDIG1, GRIA3, RGS7, TUSC3, S1PR1, CFI, CCL28, INA, COL10A1, NXNL2, IRX4, PLA2G12B, NQO1, CMTM5, SLC26A3, KRT5, MCOLN2, SERPINA5, LARGE1, ZG16B, TCEAL5, SLC16A9, CRYAB, AQP9, LIPH, PGC, AOC1, GRB10, SCEL, CEP15, NTNG2, TM4SF1, FGB, MUC4, ME1, LHFPL4, CMBL, SERPINA6, TSPAN12, DNAJA4, ADA, ITGBL1, ITIH2, SLC1A1, CSRP2, CFAP90, CAVIN3, PDIA5, SFTPD, PLA2G1B, OASL, SLC12A7, CACNG7, KIFAP3, BANK1, TEKT2, TRIM22, CD68, ANTXR1, SLC7A5, FNDC1, AQP1, IL13RA2, AK5, PLAT, SLAMF7, CHIT1, BIRC3, WNT7A, MLLT3, HCAR1, CDX1, IGSF3, SCNN1A, ADAMTS2, PLPP7, ADAM23, BEGAIN, ASPNAT, ZNF423, LPL, DPP4, CD83, GPC4, SLC18B1, HOMER3, HRCT1, AZGP1, FBXL16, CTSC, HSBP1L1, SCGN, AKR1C2, WT1, CT83, ARHGAP36, CCND2, MOXD1, POPDC2, CDKN3, GLIPR2, LRRTM3, LTBP1, RPL39L, CADPS, SULT2B1, CREG1, GMFG, NANOS1, TENT5B, STAT4, TIMP2, ASTN2, CDKN2C, INHA, SERPINB7, IER5L, MS4A2, PRAME, PNMA8A, ZNF544, STXBP6, VTCN1, PLAU, SDR16C5, PARP8, GPR160, AQP11, FAM107A, COMP, IGF2, UNC5A, PLIN2, S100A10, THBS2, LOXL1, CNIH3, SCGB3A1, SOCS2, BEX4, ST3GAL6, DSG2, CA11, MFAP2, ISG20, SRPX, PRSS12, COL14A1, SIM2, RAC3, HOXB13, PLA2G10, EFHC2, A2M, F10, FBP1, RIPPLY3, CPVL, CKS2, DUSP6, PJA1, EIF1AY, MCTP2, GRP, ITGA2, SLC7A11, IFI16, UCN2, KLK4, TES, CST6, HLA-DQB1, DOCK11, CRLF1, TMEM200B, EOMES, IFI27, FAM81A, RERGL, EMP2, STC2, FOXF2, RARRES2, ANXA4, EVA1A, MLLT11, NME3, TMEM190, FGF13, MLKL, ZNF738, RAB15, IL7R, FOXF1, PRODH, PDIA3, SEMA3B, DENND2D, PPP3CA, SOX9, SCGB1A1, EMP1, ALDH3B1, MGMT, SLC35F2, NKAIN2, BASP1, DUSP23, GALNT15, GSAP, MAB21L4, PTAFR, SNAP91, MMP1, GEM, SCN2A, TM6SF1, IRX3, P4HA3, ITGAL, EBP, GPX1, PPBP, TRPV2, FOXA3, ACTL10, THBD, SLITRK2, LYPD1, CRISP3, MMP11, C6, MGST1, C2CD4A, RCOR2, KCNMA1, PENK, FKBP1B, B3GALT2, DKK1, PI15, TNNI3, FAM167A, ADORA1, IGLL5, STK32A, PRKCZ, CPA3, GABRA3, ACTA2, LGI4, CMTM3, CP, NINL, KBTBD12, EEF1A2, SQLE, KIF26A, CTSZ, PILRB, C19orf33, SORBS1, CPB1, SLC27A2, BPIFB1, GSTP1, MFSD6L, APOC1, AADAC, DHRS9, NAV3, ANXA3, SMOC2, SORL1, PLS1, FST, GAS1, NELL2, FGL1, EFHD2, NEURL1B, KCNN3, SPINK1, PKIA, APOH, SOX8, GPD1, MS4A15, WFDC2, IL1R2, BMP2, ROPN1L, RRAGD, BTBD17, MEDAG, RTN4RL1, HSPB8, IRS2, PGR, SLPI, RBP4, MAP7D2, HOPX, BAIAP2L1, NAALADL2, COL1A1, FXYD7, CILP2, TNFSF10, FOCAD, ALDH1A3, ABTB3, TMEM100, SIX1, COL6A3, HGD, KLK8, BRINP3, SLC28A3, TMSB15A, APOA1, PTGFR, GPRC5C, TGM2, SRMS, CPNE8, ZNF83, FAIM2, TMEM151A, GJB4, GGT6, OLIG2, TJP2, KIF5A, MAPK8IP1, CLEC2B, BBOX1, CD69, RAB11FIP1, SHD, VNN1, FOXA2, BRINP1, KANK4, STOM, GSN, JCHAIN, TIMP4, SPRR1B, ENO2, OPCML, INSYN1, MMP3, RNASE2, SCNN1B, PIP, PLAC8, IL2RB, KRT14, EDARADD, TMCC2, SMAD1, OSCAR, TPST2, DEFB1, BCAS4, CDO1, VGLL3, TMOD1, PTGDS, ETV4, GABBR2, PLPP1, PF4, MYBPC1, DNASE2B, PLLP, CRABP1, CAPSL, DLGAP1, GTSF1, BEX3, PPP1R9A, IDO1, CAMP, KLK6, SBSPON, IGFBPL1, RFX5, SAMD8, NTN1, TFF2, REG4, COL9A2, TENT5A, TNNT1, FMOD, STX8, ARHGDIB, DEPTOR, LY6E, CARD11, DUSP10, GPX3, BATF3, CAPN8, DIRAS2, PAG1, CYTL1, FAM177B, HTRA3, SLFN11, PMAIP1, SLC7A3, ARHGAP24, ATP13A4, CCND1, AQP3, CDH18, GLT8D2, VGF, RAB38, PHYHIPL, MATK, AMPH, MME, TMEM163, DPP6, KBTBD11, CXCL9, PMEPA1, GRIA2, KANK1, DRC9, PLA2G5, PTGER4, PBDC1, FGFBP1, RAB20, LTBP2, CD9, CCNE2, GADD45G, DSG3, PIEZO2, BST2, PVALB, ZNF300, CDH10, TFF1, SH3GL3, PSD3, INPP4B, PLEKHG4, PNMA2, MAOA, BPIFB2, EGFR, RAB26, ADGRG7, VLDLR, THBS1, TRIB2, IL1B, NRXN3, NEXMIF, S100A2, PLA2G3, PLEKHG1, AK3, EGR1, NTRK3, HMOX1, IFITM3, ZNF853, SCGB3A2, CLCA2, PRR18, ANTXR2, LMO2, TM4SF4, TMEM156, HOXD13, PTGES, TPSAB1, GJB1, IL4I1, THRSP, SLC45A3, TENM3, CFH, TRPM4, POPDC3, FLRT3, ALPP, MINPP1, NOL4, GZMA, CYP11A1, AK4, SYNE4, BHLHE22, TFF3, PLA2G4F, KCNJ12, MCAM, GPR87, SQOR, ABCC2, HSPH1, PIM1, FABP4, IER3, GPT2, ELL2, FAM20A, GPM6B, SDC4, HRK, CD1D, ZNF883, CIART, KIAA1549L, KRT6B, FLOT2, OGDHL, BEX1, MPZ, SPINK2, NTS, TMEM218, KIF20A, ERICH5, ACTN2, CYP24A1, CHMP4C, IGFBP2, GRPR, CDH1, MACROD2, CCK, SLURP1, OTUD1, KIF4A, TRIM9, CEACAM1, TMEM139, MOK, PRRX1, CLIC3, GNAI1, PLOD2, ABCA12, NAPRT, SLC38A3, PCDHB9, GABRE, GBP2, SERPINB4, CIDEC, IL17D, PRSS23, PRRX2, PRDX2, SPATC1L, MSLN, LDHB, ATP11C, MARCKSL1, LMX1B, SLC35G2, LGMN, HERC5, CEACAM7, KCTD12, BLNK, APOA2, C4BPB, MAP3K5, VSIG2, MYEOV, DYNLRB2, CABLES1, CCL11, CACNG4, ASH2L, KCNK15, A2ML1, MACIR, PRAC1, CLEC2L, MUC6, SLC6A15, CITED1, GOLT1A, KLHDC7A, FUT3, GMDS, PRR15L, POU3F3, KRT6C, DKK2, MNX1, ARL14, GALNT13, PRSS3, PHLDA3, H2AC6, CR2, ABRACL, GPBAR1, PRRT4, RAB27A, FUT6, GAL3ST3, INHBB, PADI2, ASPHD1, PCDHB10, MT1A, DES, GNGT1, ADCY5, PNMA3, CLPSL1, CHST8, BAMBI, FAM89A, FRMD5, CADM1, CDHR2, C5orf46, SPOCK2, GATA4, SELENOP, CA12, SLC43A1, PLEKHO1, NXPH1, DAPL1, CPPED1, TSPAN2, ADCY4, PARP6, KLK10, TTK, FKBP10, NPY, CHST9, MYOZ1, IRX1, NR0B1, CD44, TSPAN33, ATF5, CABYR, CLIC6, TPX2, LBP, NRGN, ELF5, MT1E, FRZB, PCSK5, SNCA, CAPN6, NANOS3, CTSE, RORA, CYP2B6, NUDT11, RNF157, HSD17B2, TMEM200A, ZNF32, MAPT, FABP7, SLC38A11, PTPN13, IFIT1, PLPP3, SPRY4, CYB5A, MEST, UGT2B7, BMP6, DMBT1, VSIG1, HSD17B8, S100B, MAMLD1, GABRP, SLC16A14, TMEM35A, YPEL4, SLFN12, TACSTD2, MX1, SH3RF3, SHOX2, EDN1, SLC6A8, PCDHB2, BIN1, ADGRL3, CHST10, P3H2, ABCB1, HLA-DPA1, ROR2, IGF2BP1, GLCCI1, CCR2, LRRC32, NGF, HEPACAM, PHGDH, RPP25, GRIK5, HDDC3, S100A16, CPS1, TSPAN1, CNN1, KCNK2, TNN, KHDRBS3, FXYD3, VEPH1, NLGN4X, ADCY1, PDGFRA, TANC2, SLITRK6, SPDEF, CXCL13, TUBB6, PTPRR, BACE2, GRB7, ATP1B2, PCDHB5, PUM3, SIRPG, FAM133A, LRP2, NCAM2, TMEFF2, CTSK, FAM162B, SSTR1, TMEM108, SAMD9, MXRA5, PPP1R14D, IGFBP1, KISS1, PRKCB, SCG2, POSTN, C1orf116, VCAM1, LHFPL6, HSPG2, EPB41L2, PRICKLE1, CXCL3, KCNK5, BCL11B, FDCSP, ZC2HC1A, SPOCK1, LRP4, NDNF, ST6GALNAC2, COXFA4L3, CD1C, PROSER2, PLEKHS1, GPNMB, RFLNA, TUBA4A, CORO2B, RAPGEF4, ALDH5A1, VSTM2B, PTPRZ1, DSP, ELAPOR1, CYSTM1, APOBEC3A, RAB31, CYP4F11, LRRC17, LAMA3, ORM2, NPM3, PIGR, CA9, LMO1, NRCAM, SLC22A17, TMEM45B, ADGRA1, PKP1, GBP5, LDLR, EVA1C, ANXA10, TIAM2, CXCR6, SLC1A3, SYNM, ADGRG6, DPT, PDLIM3, ITGB8, ANK3, APOD, SNAI2, NDFIP2, ACKR1, GFPT2, BCAN, CD3D, SACK1A, F3, STAC2, E2F5, PJVK, NLRP2, HPCA, GNG12, GBP6, RAET1G, KCNJ15, FADS3, TWIST1, ANXA13, BCHE, CCDC74A, SOX21, FCRL5, SLC16A6, GAL, CCDC184, PRSS21, DIPK1C, SRPK3, MICU3, AARD, SEMA3F, MXRA7, FAR2, B3GALNT1, AIM2, DNAJC12, RFTN1, TFAP2B, PSTPIP2, CSF1R, FAM131B, TMEM45A, CORO2A, KRT23, HAPLN2, AGT, MYH10, BHLHA15, TCEAL2, KCNS3, TIGAR, EDNRB, PTPRD, CADM2, SHISA2, WLS, SERPINB6, S100A8, TMEM171, APLP1, MAGEH1, BCAS1, ADGRF1, ADAMTS1, HMGCS2, SPMIP5, ACSM5, SEMA3A, SH3BGR, TFPI2, SMOC1, RTN1, LGR6, F12, PYROXD2, LYZ, MYEF2, PTH1R, AGR2, STAR, UCHL1, RHOV, GDA, SFTPB, DRC11, CXCL12, BAALC, LGALS4, GPR37, ZNF518B, ENPP5, CCNI2, GDPD2, CST7, HPR, ID3, KRT20, RNASE6, F2RL2, LIX1, PRSS1, SMOX, HES6, BPIFA1, SIGLEC7, S100P, DHX32, SLC44A1, GPM6A, KLF2, GOLGA8A, ERAP2, SLC27A6, HLA-C, ADSS1, GAA, TSPAN7, SPX, COL17A1, TNC, ADORA2B, H4C8, PRR15, MUC5B, MUC1, GDPD5, HSPA1A, CKMT2, CDHR5, APOBEC1, NNMT, ESM1, UGT8, CA2, MTHFD2, GPR143, NTM, ENKUR, CFL2, STEAP1B, CPE, EXOC3L2, SEMA4A, HSPA4L, TCEA3, PLAGL1, TPBG, ADH1C, ISM1, C7, COL22A1, CHST11, GALM, FUCA1, SCUBE2, CHI3L1, IGDCC4, TNIK, RIPK4, RAB17, CHST6, NKAIN1, RAB34, KLF5, NUDT10, PSMB9, DNAJC15, LIFR, ARG2, PCDH9, BHMT2, CMTM8, FBXO32, NPTX2, CHST4, EPSTI1, MFAP5, CD38, TMC4, CLDN4, HBQ1, GBP1, CYP3A5, NOP56, OCIAD2, SERPINA3, ODAM, ETV5, MAGEA1, H2BC5, PCCA, PROM2, MYH7, QPCT, TK1, FAM163B, DNALI1, THY1, GAP43, TCN1, CEBPD, THNSL2, NKX2-3, RARRES1, HPGD, PDE6B, NAV1, CD247, CST1, G0S2, PTGS2, H2BC12, SAMD11, KLK3, KIF12, CMKLR2, KRT6A, CCNO, STOX2, UCP2, EPCAM, FHOD3, PLBD1, NDP, PLAA, SRGN, PALLD, MNDA, S100A9, HEY1, SERPINF1, GALNT3, LRRC3B, IGF2BP2, ZNF415, CST2, PTPRN2, RASSF10, MOB3B, MT3, HS6ST2, PROCR, MCHR1, ALDH3B2, CAPG, SCG5, GSDME, MYOF, TCF21, CD2, POU2AF1, SPAG4, ERP27, GFAP, LAMA1, PEG10, PSD2, CILP, TNS4, SH3BGRL, TEAD4, PLEKHB1, IGFBP4, NFIB, METRNL, KLK12, ID4, LRG1, FGF1, NETO2, PLEKHG4B, CCL8, PROS1, PPP2R2C, PLP1, RAB3C, APOBEC3B, GSTO1, TSPYL5, ACP5, RRAS, H2BC11, AQP4, SOX1, LRRN3, FAM169A, CSTA, GFRA1, PLXNA2, PTGR1, ATCAY, FIBCD1, LXN, SPRY2, DSC3, CEACAM5, SLC15A1, NTRK2, FREM2, SULF1, SCGB2A1, STEAP1, CSGALNACT1, LY96, MAP6D1, SCRG1, TBC1D8, TSPAN8, EYA1, C1QBP, DNER, SYT4, MT1F, COL28A1, SERPINE2, RETREG1, OXTR, STC1, ADRA2A, KCTD14, CACNG6, SERPINB5, LMO3, RNF112, AGR3, DHRS2, PLGRKT, ASNS, MTARC2, ANKRD35, SNCG, RTL8C, COL11A1, ADGRL4, ALPG, PLPP2, GIMAP2, CENPV, JUP, ZNF750, MSC, SCD, MANSC1, MMP10, ALCAM, PPP1R14C, PCP4, KRT13, GATA2, CYRIA, PXDN, SGK1, LCN2, HAPLN1, TMT1B, VIM
